Paper: PMC8217530
Source: Rummagene, which extracts columns of genes from supplementary tables. Genes are given as human symbols even where the study used another organism, and not in the table's order.

Column: IJB-19-e2565.nxml--Cell_lineages
Caption: regarded transcriptional regulatory genes category consisting of TFs and non-TFs genes for further analysis (**Table 1**)  Transcriptional regulatory hub genes resulted from functional annotation using DAVID toolTenocyteGATA6SMAD9BATFDLX2EGR1ETV5LEF1NFATC1NR2F1PPARGRUNX3BMP4FGF2IGF1IL6PAX1TGFB3TNMD
Genes (24): SMAD1, STAT3, MEN1, BMP2, CTNNB1, TWIST1, SP7, FOXO1, ZBTB16, PTTG1, FOXM1, NCOR2, MSX1, SP1, MYBL2, RUNX2, TGFB1, EGR2, ATF4, MSX2, PPARG, SMAD5, KLF10, TCF3

Column: IJB-19-e2565.nxml--Unnamed_1
Genes (15): BMP2, IGF1, SMAD3, EGR2, IL6, NFATC2, NFATC3, SOX9, FGF2, FOXO3, FOXO1, NKX3-2, PTH, TGFB1, GDF5

Column: IJB-19-e2565.nxml--Unnamed_2
Genes (21): BGLAP, PITX1, FOXM1, GATA2, SIRT1, MYBL2, DDIT3, TCF7L2, E2F1, LEF1, BMP2, PBX1, PPARGC1A, PPARG, SOX11, CEBPA, EBF1, FABP4, FOXO1, NFYB, SREBF1

Column: IJB-19-e2565.nxml--Unnamed_3
Genes (23): RUNX2, LBX1, MYOG, MYF6, DLX2, MYOD1, MSX1, FHL2, PAX7, FOSL1, TGFB1, ACTN2, TWIST1, MEF2D, FOXC2, DLX5, MYF5, MEF2C, SIX1, MEF2A, LEF1, PAX3, BGLAP

Column: IJB-19-e2565.nxml--Unnamed_4
Genes (32): HDAC9, POU2F1, GDNF, NEUROG1, SOX5, NEUROG2, HES5, SIX1, PAX6, HOXC6, SOX2, EGR2, HOXA9, GLI2, CTNND1, STAT6, SOX6, PBX1, TWIST1, SOX1, HAND2, SPI1, ASCL1, FGF2, BMP2, NEUROG3, HOXA10, STAT3, NEUROD1, IGF1, CUX2, EYA2

Column: IJB-19-e2565.nxml--Unnamed_5
Genes (18): RUNX3, NR2F1, DLX2, TGFB3, LEF1, NFATC1, IL6, IGF1, BMP4, TNMD, PAX1, EGR1, GATA6, BATF, ETV5, PPARG, SMAD9, FGF2
